Paper: PMC4573824
Source: Rummagene, which extracts columns of genes from supplementary tables. Genes are given as human symbols even where the study used another organism, and not in the table's order.

Column: v1.xml-Table_3-Gene_nearest_gene_s
Genes (9): XPO4, SETX, DNAH5, PTPRG, MAGI1, NDRG4, TAS1R3, STRADA, ABCB11
